Paper: PMC11267331
Gene lists read by software from the paper's tables and supplementary files (Rummagene). Names were converted to human gene symbols, whatever the organism studied; row order is not kept.

Column: ADVS-11-2401060-s001.docx-0-Oligo_Name
Genes (6): ACTB, PDGFRA, PDGFRB, PECAM1, PPIA, VEGFA
